Gene lists read by software from the paper's tables and supplementary files (Rummagene). Names were converted to human gene symbols, whatever the organism studied; row order is not kept.

Genes (12): ANKRD37, CDKN1C, ETV1, FOS, KDM4B, KLF9, NOL4L, PLEKHA2, PPP1R16B, RUNX2, YPEL2, ZHX2
Column: AJA-24-90.nxml--Unnamed_3
Caption: **Supplementary Table 6**  Genes differentially expressed in PC3-peroxisome proliferators-activated receptors γ 2 and control PC3-empty vector cells and their functions in ten representative pathwaysCDC25CFGFR3CD44ERBB3PDGFAALDH1A3ENO2PFKMIL6EGR1FOSRAC1CD24RUNX2ETV1GYS1GHRSCD5

Genes (18): ALDH1A3, CD24, CD44, CDC25C, EGR1, ENO2, ERBB3, ETV1, FGFR3, FOS, GHR, GYS1, IL6, PDGFA, PFKM, RAC1, RUNX2, SCD5
Column: AJA-24-90.nxml--Unnamed_1

Paper: PMC8788601
